Paper: PMC6148412
Source: Rummagene, which extracts columns of genes from supplementary tables. Genes are given as human symbols even where the study used another organism, and not in the table's order.

Column: peerj-06-5552-s001.docx-0-Genes_Identified
Caption: Young et al., 1998. However, only seven QTLs are fine-mapped to the causal genes (**Table S1**)  Table S1. OMIM QTL regions associated with Myopia.Positions are QTL positions on human genome assembly GRCh37  Click here for additional data file
Genes (7): SCO2, P4HA2, PRIMPOL, LRPAP1, MYH2, ZNF644, SLC39A5

Column: peerj-06-5552-s002.txt--HGNC_gene_symbol
Caption: et al., 2013 (complete gene list of known genes and ocular disease genes in **Table S2**)  Table S2. Complete gene list, including known genes and ocular disease gene.Known genes are genes known to be associated with high myopia based on OMIM (https://www.omim.org/) or previous publications. Ocular disease genes are genes associated with eye diseases excluding the known genes, assembled from RetNet database (http://www.sph.uth.tmc.edu/retnet/) or OMIM  Click here for additional data file
Genes (636): CDH3, GRK1, CTNND2, DHX15, NBAS, PPFIA2, GNPTG, XYLT1, MAPKAPK3, SHH, OPN1SW, CEP104, CEP164, AGBL5, COL4A4, COL1A1, ANGPTL3, ACBD5, B4GAT1, TUB, IDH3B, PRPF8, GCNT2, ARL2BP, KRT3, GJA3, BTD, AP3B1, CC2D2A, APOE, WHRN, CA4, RTN4IP1, CYP4V2, DMD, RBP4, TPT1, LAMA2, POLR1D, DLX1, PROM1, SDCCAG8, PAX3, CFHR3, SPP2, COL8A2, DAG1, COL4A1, PRCD, OPN1MW, GJA8, TMEM237, IFT81, NEUROD1, HPS1, CD55, OPA1, BSG, VAX1, TCTN1, EDNRB, PCYT1A, GDF6, HPS6, CEP41, RASGRF1, RPGRIP1, TENM4, PAX6, TTLL5, SCO2, APOB, ITM2B, CRB1, STRA6, TDRD7, KCNQ5, RARB, PDE6D, LRMDA, ZNF285, ARL13B, CHMP4B, GNB3, PITPNM3, CRYBA4, ABCA4, RP9, YME1L1, EPDR1, DRAM2, NAV3, ADAMTS2, BBS2, RBFOX1, POLR1C, BMP4, DNM1L, MKKS, FHIT, GPR143, DTHD1, GUCA1A, RP1L1, CCDC28B, INVS, EDN3, COL9A1, PCCA, AGBL1, OFD1, RXYLT1, SMOC1, PXDN, LZTFL1, BBS7, IFT27, ADAMTS10, CTNNA1, PCDH1, MAF, PDE11A, GPR179, TFAP2A, CHRNG, EYS, C1QTNF5, CERKL, ASB10, KLHL7, FBLN5, GNAT2, CEP290, PDE6A, PNPLA6, AP3D1, RD3, SOX2, RRM2B, RHO, VIPR2, DTNBP1, PDE6G, BMP2, PRPF4, MIP, CLPB, PRPS1, SLC4A4, POMK, FZD4, CFB, IQCB1, TYRP1, TCF4, POMT1, ZMAT4, CNGA3, TIMM8A, GATA4, BLTP3B, ADIPOR1, APOA1, PGK1, P4HA2, RDH5, HSF4, ARR3, UBE3B, NPHP3, CNNM4, PDE6H, GRM6, PEX2, SNAI2, ANTXR2, CTC1, RNASEH1, CLSTN2, KCNV2, IFIH1, BCOR, ERCC6, TLR4, CLNK, ZNF536, COL4A5, TUBGCP6, USH1G, DCN, B4GALNT2, CLRN1, FSCN2, PLA2G5, LCA5, NPHP1, DNAH9, CSPP1, CHD4, BBS4, PITX3, SLC16A12, HMX1, PLXNA3, RS1, IGBP1, BLOC1S3, BMP3, NDP, GOLGA8B, RGR, ADGRA3, AGK, ARHGEF18, SEMA4F, FLI1, VIM, TENM3, PDE6B, RYR1, TCTN2, CACNA1F, TUBGCP4, TULP1, TTPA, C2, IMPDH1, IMPG2, PRIMPOL, CFH, OAT, POLG2, CHST6, RGS9, FTL, CRYGD, TREX1, PCDH15, TJP2, DHDDS, CRYBB2, SLC24A5, P3H2, DENND1A, GRIA4, ADAMTS17, IFT38, ADGRV1, POC1B, ATF6, KIF11, ZEB2, PRPF31, H3C2, MVK, NR2F1, SAMD11, KNG1, KCNJ2, ABHD12, ABCB7, IFT74, COL11A2, NOTCH2, GFER, DNA2, TPSG1, BBS5, TRAPPC11, PCARE, GPR25, PANK2, ZNF423, MC1R, CACNA2D4, UNC119, MAOA, CA8, TTC8, SLC25A4, IFT172, CDH23, USH1C, ROS1, ZBTB38, CCT2, RGS9BP, CNDP2, PIKFYVE, CNGA1, CRYAB, EYA1, ZIC2, TRIM44, IMPG1, PRPF6, BBS9, B9D1, TRNT1, MITF, CNGB3, CPAMD8, CIB2, SLC33A1, ACO2, RPE65, SNTB1, CHN1, NTF4, ZEB1, CLDN19, FOXE3, LRPAP1, RPGRIP1L, NPLOC4, BFSP1, YAP1, ATOH7, MYCBP2, ELOVL4, EHBP1L1, CRPPA, CLDN16, ROM1, PML, MYO1D, ALDH18A1, SPTBN1, CRYBB3, EFNA5, ARL3, XYLT2, ARMS2, SETMAR, FBN1, TMEM98, GDF3, LRP5, USH2A, GUCY2D, TMEM67, ASRGL1, UBIAD1, PARP8, VSX2, ABCC6, HERC2, BEST1, CHRDL1, WDPCP, IFT43, NRL, EPHA2, WNT7B, SLC25A46, TK2, HARS1, JAM3, DMAC1, LRRC4C, KCNMA1, ABCA1, ADAM9, OTX2, ADAMTSL4, SMC3, MIPEP, MTTP, ALMS1, RPGR, CTSH, MAFB, IFT140, BLID, HMGB3, AIPL1, RAB28, ZNF513, CRYBA2, PPP1R3B, MFRP, SNRNP200, TMEM216, CST3, TAC1, ELP4, SEMA3E, OPTC, MYO7A, SAMD5, CDHR1, TGFBI, NR2E3, C9, ATXN7, OCA2, ZC3H11B, POMT2, IRF4, LCAT, TPCN2, RORB, KIAA1549, CRX, PDE6C, PRDM5, LRFN5, DGUOK, HPS5, POMGNT1, CRYGS, TCOF1, SAG, TOX, PRDM13, TNIP1, SLITRK6, ELP1, WFS1, INPP5E, ZNF408, FAM161A, COL4A3, EPHB2, PRPF3, TGFB1, HMCN1, CAPN9, FYCO1, QKI, REEP6, CHM, MFN2, PTPN11, NUDCD1, TCF7L2, CRYGB, MKS1, HPS3, CABP4, MAK, EMC1, LARGE1, PTPRR, ADAMTS18, CRYAA, MAB21L2, GNAT1, BBS1, SRPK2, DLG2, PGBD2, LIM2, KATNIP, RIMS1, GUCA1B, MTRFR, SEMA4A, PEX1, KIZ, CFAP410, PPP3CA, JAG1, NHS, ABCB6, EFEMP1, NPHP4, COLEC11, TOPORS, FGF14, COL9A2, VSX1, ASPA, SIPA1L3, TCTN3, FOXP4, PRSS56, LTBP2, CRYBA1, WDR36, TLR3, BBS10, COL11A1, SHISA6, WDR35, RDH12, LAMA1, C3, TEAD1, KITLG, NMNAT1, CYP1B1, LRAT, BLOC1S6, TMEM231, LEMD2, COL2A1, GGCX, TYR, BMP6, ZNF644, DHX38, OVOL2, FLVCR1, CLCC1, OPA3, KRT12, KCNJ13, TSPAN12, MYOC, PLK4, IARS2, RECQL4, CFHR1, CACNA1D, SALL4, PZP, FKRP, SLC24A4, FBN2, CX3CR1, LSS, HGSNAT, OPN1LW, CEP78, PHYH, ALDH1A3, TWNK, TACSTD2, CYP26A1, GLA, TRIM32, SLC45A2, BFSP2, SLC24A1, STK11, KERA, CDH8, SOX10, SPATA7, MFSD8, GALK1, RCBTB1, WDR19, B3GLCT, NYX, ZNF469, COL18A1, BBIP1, HTRA1, FGFR2, MASP1, PDZD7, TMEM126A, PEX7, PAX2, RB1, RP2, NT5C2, TEK, FKTN, CFI, ATP8B1, SORD, LRP2, RFPL1, CSMD1, POLG, ERCC8, PITX2, CRYGC, BICC1, CEP250, NSD1, NEK2, SLC7A14, FOXC1, PTPRN2, ZSWIM6, RLBP1, CPLANE1, TACC2, PTPRD, HSPG2, RAX2, SLC4A11, TRPM1, ADAMTSL1, RBP3, NIPBL, CRYBB1, CFAP418, GMPPB, TMEM138, PRPH2, FRMD7, CHD7, EXOSC2, OR5M3, SFRP1, CTNS, SCML4, SLC39A5, PFKFB3, FOXL2, CNTN5, FGFR3, LRIT3, RAX, ERI1, CLN3, CAPN5, KIAA0586, MERTK, VCAN, SIX6, IFT54, ARL6, MT-ATP6, BBS12, CTDP1, HPS4, TIMP3, AHI1, RDH11, SH3GL2, VPS13B, UNC45B, IFT122, HK1, NAA10, OPTN, RP1, ASIP, GJD2, CNGB1
